Paper: PMC5042176
Gene lists read by software from the paper's tables and supplementary files (Rummagene). Names were converted to human gene symbols, whatever the organism studied; row order is not kept.

Column: 13_157.nxml--Protein
Caption: all mutations were identified as rare variants and there were only ten common variants (**Table 3**)  Intermediate and common variants at ligand binding sites. MAF (EA): minor allele frequency in the European American population, MAF (AA): minor allele frequency among African Americans, SAS: sulfasalazine, PNP: 4-nitrophenyl hydrogen methylphosphonate, CA: calcium ion, FAD: flavin adenine dinucleotideGSTP1HLA-AALPPL2KLK1LPHN1CYB5R3DOK7PABPC3HLA-DRB1
Genes (9): HLA-DRB1, CYB5R3, ALPG, PABPC3, KLK1, GSTP1, HLA-A, ADGRL1, DOK7
